Gene lists read by software from the paper's tables and supplementary files (Rummagene). Names were converted to human gene symbols, whatever the organism studied; row order is not kept.

Genes (1156): AASS ABCA1 ABCC4 ABCD3 ABI2 ABL2 ABLIM3 ACO1 ACSL4 ACTG2 ACTN1 ACTR3 ACVR1 ADA ADAM17 ADAMTS12 ADAMTS6 ADCY7 ADGRA2 ADGRE5 ADRB2 ADTRP AFAP1L1 AGPAT4 AGPS AGT AGTPBP1 AHNAK2 AIG1 AJUBA AKAP12 AKAP7 AKNA AKR1B1 AKR1C3 AKT3 ALPK2 AMPD3 ANK2 ANKH ANKRD1 ANKRD28 ANKRD33B ANKRD44 ANPEP ANTXR1 ANTXR2 ANXA1 ANXA2 AOX1 AP1M1 AP1S2 APBA2 APBB1IP APCDD1L APOBEC3G APOC1 APOL6 ARAP3 ARG2 ARHGAP18 ARHGAP22 ARHGAP23 ARHGAP26 ARHGAP28 ARHGAP29 ARHGEF2 ARHGEF28 ARL13B ARL6IP6 ARSB ASB1 ASNS ASPHD2 ASXL1 ATF3 ATL3 ATP10D ATRNL1 ATXN10 AURKB AXL B2M B4GALT6 BAG2 BATF3 BCAN BCAR3 BCAT1 BCL10 BDKRB1 BDNF BEND7 BEX1 BICC1 BICD1 BIN1 BIRC3 BLID BLTP3A BMAL2 BMP2 BMP2K BMP6 BNC1 BRAF BTBD8 BTN3A3 BUB1 C11orf96 C12orf75 C1R C1RL C1S C6orf52 C8orf88 CA13 CACHD1 CALD1 CAMK1 CAMK4 CAMTA2 CAPG CARD16 CARD6 CARS1 CASP4 CAST CATSPER1 CAV1 CAV2 CAVIN1 CAVIN3 CCBE1 CCDC169 CCDC50 CCDC69 CCDC80 CCDC82 CCDC88A CCL20 CCN1 CCN2 CCNA1 CCND2 CD109 CD274 CD40 CD44 CD58 CD83 CDC14A CDC14B CDC42EP2 CDC42EP3 CDC7 CDH11 CDH12 CDH13 CDH2 CDH4 CDH6 CDK15 CDK6 CDKL1 CDKN1C CELF2 CEP120 CEP85L CFAP251 CFB CFL2 CFLAR CGAS CHAC1 CHAC2 CHD2 CHIC2 CHN1 CHRNB1 CHST2 CHST3 CHST7 CHSY3 CIBAR1 CKAP2L CKAP4 CLCC1 CLDND1 CLGN CLIC4 CLIC5 CLIC6 CLIP4 CLMP CMIP CMSS1 CMTM3 CNKSR3 CNTRL COL13A1 COL14A1 COL15A1 COL16A1 COL1A1 COL27A1 COL3A1 COL4A1 COL4A2 COL5A1 COL5A2 COL6A1 COL6A2 COL6A3 COL7A1 COL8A1 COLGALT1 CORO1C CORO2B COTL1 CPED1 CPNE8 CREB5 CRIM1 CSF1 CSF2 CSNK1E CSPG4 CSRP2 CT83 CTBS CTH CTNNAL1 CTSC CTTNBP2NL CUL4A CUL4B CXCL1 CXCL13 CXCL2 CXCL3 CXCL8 CYBRD1 CYP20A1 CYP24A1 CYP26B1 CYSLTR1 CYTH3 DAB2 DCBLD1 DCN DCTD DDAH1 DDR2 DDX10 DDX60 DEAF1 DENND2A DENND2B DEPDC7 DEPP1 DFFA DIAPH2 DIAPH3 DIMT1 DIO2 DIPK1A DKK3 DLC1 DLK2 DNAJB4 DNAJC10 DNAJC18 DNTTIP2 DOCK7 DOK1 DPH5 DPYD DR1 DSE DSEL DST DUSP5 DUSP7 DYNC1H1 DZIP1 E2F7 EBF1 ECM1 ECM2 ECPAS ECSCR EDIL3 EEF1A1 EFHD2 EFNA5 EGR1 EHD2 EID2B EIF2AK4 EIF2S2 EIF4EBP1 ELAVL1 ELK3 ELL2 ELOVL5 ELP5 EMILIN2 EMP1 EMP3 EOGT EPDR1 EPG5 EPHA2 EPHB2 EPHX4 ERAP2 EREG ERFE ERI1 ERRFI1 ESAM ESM1 ETNK1 ETS1 ETS2 ETV1 ETV5 EVA1A EVI2A EVI2B EVI5 EXOSC8 EXT1 EXTL2 EYA4 F2R F2RL2 F3 FABP5 FADS3 FAM114A1 FAM135A FAM13A FAM149A FAM167A FAM171A1 FAM221A FAM24B FAM89A FANCI FBLIM1 FBN1 FBXL13 FBXL4 FBXO31 FER FERMT2 FERMT3 FEZ2 FGD6 FGF5 FGFBP1 FGFR1 FGFR1OP2 FHL1 FIBIN FIGN FKBP1A FKBP7 FLNC FLRT1 FLRT2 FMNL1 FMNL2 FN1 FNDC3B FOSL1 FOXC2 FOXF1 FOXF2 FOXN2 FOXO1 FOXQ1 FRMD5 FRMD6 FSCN1 FSTL1 FUT4 FYN FZD2 FZD7 G0S2 GAD1 GADD45A GALNT13 GAP43 GBE1 GBP1 GBP2 GBP3 GCLM GCNT2 GDA GEM GFPT1 GFPT2 GIT2 GJA3 GJB2 GLIPR1 GLIS3 GLMN GLRX GLS GLT8D2 GMFG GMPR GNA15 GNAO1 GNE GNG12 GNG2 GPALPP1 GPAT2 GPATCH11 GPR17 GPR176 GPR63 GPSM2 GPSM3 GPX8 GRK3 GRK5 GSAP GSDME GSPT2 GSTO1 GSTP1 GTF2B GTF2F2 GTF3C2 GUCY1B1 GUF1 GXYLT2 GYPC HABP4 HACE1 HAS2 HBE1 HBEGF HCLS1 HDAC9 HEG1 HERC5 HEY1 HGF HHIP HLA-A HLA-B HLA-C HLA-F HLA-G HMGA1 HMGA2 HMOX1 HNMT HNRNPA1L2 HOXA1 HOXB9 HOXD1 HOXD3 HOXD4 HPCAL1 HPSE HRH1 HS2ST1 HS3ST3A1 HSD17B11 HYCC1 ICAM1 ICAM2 ICAM4 IFI16 IFI27 IFI44 IFIT2 IFIT3 IGDCC4 IGF2BP2 IGF2BP3 IGFBP1 IGFBP6 IGFBP7 IKBIP IL11 IL15 IL15RA IL1A IL1B IL1RAPL1 IL20RB IL21R IL31RA IL32 IL4R IL6 IL6ST IL7 ILDR2 IMPA1 INHBA INHBE INPP1 INPP5F IPO5 IRAK2 IRF1 IRX2 ISM1 ITGA3 ITGA5 ITGA6 ITGB1 ITGB2 ITGBL1 ITM2C ITPRID2 ITPRIP JAG1 JAM3 JAZF1 KATNAL1 KATNB1 KCNAB2 KCNQ5 KCTD12 KCTD14 KCTD20 KCTD4 KHDC1 KIAA1586 KIRREL1 KISS1 KLC1 KLF15 KLF4 KLF6 KLHL2 KLHL29 KRT34 KRTAP2-3 KYAT1 KYAT3 LACC1 LACTB LAMB3 LAMC2 LAMC3 LAPTM5 LARP6 LAYN LCP1 LDB2 LDLR LEF1 LETM2 LHFPL6 LIF LIMS2 LIPG LIX1L LMO4 LMO7 LONRF3 LOX LOXL1 LOXL2 LPCAT4 LPIN1 LRCH1 LRIG2 LRP12 LRRC34 LRRC49 LRRC8C LRRC8D LRRIQ3 LRRK1 LTB LUM LUZP1 LY6K LY96 LYAR LYN MACF1 MAD1L1 MAFF MAGEA11 MAML2 MAOB MAP1B MAP2K3 MAP3K20 MAP3K5 MAP3K7CL MAP4K4 MAP7D3 MAPK12 MAPK14 MAPRE2 MBP MCAM MCFD2 MCTP1 MCTP2 ME3 MECOM MED31 MELTF MET METTL4 MFGE8 MFSD12 MGAT2 MICAL2 MIER1 MIMS1 MITD1 MLLT11 MMP1 MMP14 MMP2 MND1 MOCOS MOK MPP1 MRC2 MSANTD3 MSC MSN MSRA MSRB3 MT1E MT1F MT1G MT1HL1 MT1X MT2A MTCL1 MTF2 MTG2 MTHFD1L MTHFD2L MTMR11 MTMR2 MUC5AC MVP MXRA7 MYC MYEOV MYLK NAB1 NABP1 NAGS NAMPT NAV2 NAV3 NCOA7 NDNF NDUFAF2 NECTIN3 NEDD4L NEK3 NEXN NFE2L1 NFE2L2 NFE2L3 NFKB1 NFKB2 NFKBIE NFKBIZ NIBAN1 NID2 NINJ2 NLRC5 NLRP1 NME7 NMI NMNAT2 NMT2 NNMT NOCT NOG NOL4L NPC1 NREP NRG1 NRN1 NRP2 NRROS NT5E NUAK1 NUDCD1 NUDT11 NUP153 NXPE3 OAF ODC1 ODF2L OGFRL1 OLA1 OLFML2A OPTN OR2W3 ORMDL1 OSBPL6 OSCAR OSMR P2RX5 P3H1 P3H2 PALLD PAPPA2 PAPSS2 PAQR5 PAQR8 PARP4 PARVA PCDH17 PCDH18 PCGF6 PCNX4 PCOLCE PCOLCE2 PCSK6 PCSK9 PDE10A PDE11A PDE4A PDE4DIP PDGFC PDGFRA PDK1 PDLIM4 PDP1 PDPN PEAR1 PELI1 PGBD1 PGF PHLDA1 PHLDB2 PHTF1 PHYHD1 PIBF1 PID1 PIGK PIK3AP1 PIK3C3 PIK3CD PIK3CG PIM1 PIP4P2 PITX1 PKN2 PLAC8 PLAG1 PLAGL1 PLAT PLAU PLAUR PLCL2 PLCXD2 PLD1 PLEK2 PLEKHA2 PLEKHA5 PLIN3 PLSCR4 PLXNA2 PML PNMA2 PNMA8A PODXL POLR3G POPDC3 POU2F2 PPARG PPM1E PPM1F PPP1R15A PPP1R18 PPP2R1B PRCD PRICKLE1 PRIM2 PRKAA2 PRKCA PRKCE PRKD3 PRKG1 PRNP PROCR PROS1 PRR16 PRRX2 PRSS12 PRSS21 PRTFDC1 PRXL2C PSAT1 PSMB8 PSMB9 PSRC1 PTK7 PTN PTPN14 PTPN2 PTPN22 PTPRE PTPRM PTPRR PTX3 PUM3 PVR PYGL QKI QPCT QSOX1 QTGAL RAB11FIP5 RAB23 RAB32 RAB34 RAB8B RABGAP1L RAC2 RADX RAI14 RASA1 RASSF4 RB1 RBFOX2 RBMS2 RBMS3 RBMXL1 RCBTB2 RCN1 RCN3 RDX RELB RFESD RFLNB RFTN1 RFXAP RGCC RGL1 RGMB RGS2 RGS20 RIGI RIMS2 RIN2 RIN3 RIPOR1 RNASEH2B RNF182 RNF8 RNPC3 ROBO3 ROBO4 ROR1 RPAP2 RPL31 RRAD RRAS2 RRM1 RTCA RUNX2 S100A2 SAAL1 SACS SAMD4A SAMD9 SASS6 SBF2 SCLY SDC3 SDCBP SEC14L1 SEC24D SEH1L SEL1L3 SEMA3A SERPINB1 SERPINE1 SERPINE2 SERPINF1 SERPINH1 SERTAD2 SGK1 SGTB SH2B3 SH2D5 SH3GLB1 SH3KBP1 SH3PXD2B SH3RF3 SH3TC1 SH3TC2 SHISAL1 SHMT2 SHOC1 SHOX2 SHROOM1 SIX1 SLAIN1 SLC12A6 SLC14A1 SLC16A1 SLC17A9 SLC20A1 SLC22A15 SLC25A23 SLC25A37 SLC2A12 SLC2A3 SLC30A7 SLC35B4 SLC35F3 SLC35G1 SLC35G2 SLC39A14 SLC39A8 SLC43A1 SLC43A3 SLC6A6 SLC71A1 SLC7A1 SLC7A11 SLCO1B3 SLCO4C1 SLFN12 SLFN5 SMAD3 SMAD9 SMCHD1 SMIM10 SMURF2 SNAI2 SNAPC1 SNCA SOAT1 SOCS5 SOD2 SP100 SPANXB1 SPARC SPART SPATS2L SPHK1 SPIDR SPIRE1 SPRED1 SPRY2 SPRY4 SPTBN1 SQSTM1 SRGN SRPK1 SRPX SSH1 ST3GAL2 ST3GAL3 ST7L STAC STAMBP STAMBPL1 STARD4 STAT5A STEAP1 STING1 STK10 STK17A STK17B STRIP2 STX2 SUN1 SUPT3H SUSD1 SUSD5 SV2A SYDE1 SYNE1 SYNE3 SYNM TAF13 TAF1A TAF1B TAF4B TAF8 TAGLN TANGO6 TAP1 TAP2 TASOR TBC1D1 TBC1D19 TBC1D2 TBC1D31 TBC1D4 TCEAL9 TCF12 TEAD1 TENM1 TFPI2 TGFB1 TGFB1I1 TGFB2 TGFBI TGFBR2 TGFBR3 TGM2 THBD THEMIS2 TIMM22 TIMP1 TIMP3 TIPE1 TLCD3A TLCD4 TLCD5 TLE4 TLN2 TM4SF1 TM6SF1 TMED5 TMEFF1 TMEM119 TMEM156 TMEM158 TMEM200B TMEM204 TMEM225B TMEM231 TMEM45A TMEM68 TMEM71 TMEM92 TMOD1 TNFAIP2 TNFAIP3 TNFAIP6 TNFAIP8 TNFRSF10A TNFRSF10B TNFRSF10D TNFRSF21 TNFRSF9 TNFSF12 TNFSF9 TNIP1 TNIP3 TNPO1 TNS3 TOR4A TOX TOX2 TP63 TPK1 TPM2 TRABD2A TRAF1 TRAF3 TRAM2 TRDMT1 TRHDE TRIM58 TRIO TRIP10 TRMT1L TSEN15 TSR1 TTBK2 TTC23 TTC7B TTL TUBB6 TUBE1 TWIST2 TWSG1 TXNDC9 TXNRD1 TYMS TYW3 UACA UBASH3B UBR4 UCHL3 UGT8 UNC5B UPP1 UROD USB1 USP33 VCAN VEGFA VEGFC VGLL3 VIM VPS53 VSNL1 VSTM1 VWA5A WARS1 WDR35 WDR36 WDR47 WLS WNT3 WNT5B XPO4 XPO5 YBX3 ZBTB20 ZC3H12A ZC3H12C ZCCHC24 ZDBF2 ZDHHC2 ZEB1 ZEB2 ZFAND3 ZFP69B ZFP82 ZKSCAN3 ZMYM6 ZNF215 ZNF22 ZNF284 ZNF326 ZNF385D ZNF423 ZNF438 ZNF469 ZNF502 ZNF512 ZNF532 ZNF644 ZNF655 ZNF697 ZNF804A ZNHIT6 ZYX
Column: 41419_2018_1287_MOESM5_ESM.xlsx-Sheet1-datasets_GSE41313_differentially_expressed_genes_with_log2FC_1_5_normalized_to_the_gene_expression_of_luminal_HER2_cells_MCF-7_BT474_T47D_and_SKBR3
Caption: We further assessed the association between hsa_circ_00178**3**  supplementary table 3

Genes (1183): AADAC AADAT ABCC4 ABCD3 ACAT2 ACCS ACE2 ACKR2 ACP6 ACSL4 ACYP1 ACYP2 ADAM28 ADAMTS17 ADAMTS3 ADCY3 ADCY7 ADGRE2 ADGRF1 ADGRL2 ADH1C ADORA2B ADPRS ADRB1 ADRB2 AFAP1L1 AGGF1 AGL AGO3 AGPS AHR AIRIM AK2 AK4 AK9 AKIRIN1 AKR1B1 AKR1B10 AKR1C1 AKR1C2 AKR1C3 AKT3 ALDH1A1 ALDH1A3 ALDH1L2 ALDH3A1 ALDH3B2 ANAPC1 ANKH ANKRD1 ANKRD10 ANKRD12 ANP32E ANPEP ANTXR1 ANXA1 API5 APOL3 APOL6 APOM ARAP2 ARHGAP25 ARHGAP26 ARHGAP28 ARHGAP29 ARHGDIB ARHGEF12 ARHGEF28 ARHGEF37 ARHGEF6 ARK2C ARSJ ART3 ARTN ASCC3 ASPH ASRGL1 ATL3 ATP10B ATP11A ATP13A5 ATP1A1 ATXN1 AXIN2 AZGP1 B3GLCT B3GNT5 BACE2 BAG2 BARX2 BBOX1 BCCIP BCL11A BCL11B BEND3 BEND6 BEND7 BFSP1 BHLHE41 BICC1 BMAL1 BMAL2 BMP2K BMP5 BMP8B BMPR1B BOC BRCC3 BTG3 BTN3A1 BTN3A2 BTN3A3 C16orf46 C1GALT1 C1QTNF2 C1RL C1orf116 C21orf91 C3 CA9 CACHD1 CADM4 CALD1 CALHM6 CALML5 CAMK1D CAMK2D CAPG CAPN13 CAPNS2 CARD10 CARD16 CARD6 CARMIL1 CASP1 CASP14 CASP4 CAST CAT CAV1 CAV2 CBLB CBLC CBR3 CCDC150 CCDC160 CCDC18 CCDC34 CCDC80 CCDC82 CCDC88A CCDC9B CCHCR1 CCL28 CCN1 CCNE1 CCNYL1 CCSER2 CCT6A CD109 CD14 CD36 CD44 CD59 CDC42EP3 CDC7 CDCA7 CDH12 CDK6 CDKN2A CDKN2B CEACAM1 CELF4 CENPI CENPV CEP43 CEP70 CEP76 CEPT1 CES1 CFB CFI CHAC2 CHEK1 CHI3L1 CHODL CHRM3 CHST11 CHST3 CHST7 CITED4 CLDN10 CLDN23 CLDN8 CLEC7A CLGN CLIC4 CLIP2 CLIP4 CLYBL CMC4 CMPK2 CNKSR3 CNTNAP3 CNTNAP3B COL4A1 COL4A2 COL5A2 COL9A2 COTL1 CP CPA4 CPED1 CPNE2 CPNE8 CPVL CREBZF CRIM1 CRISP2 CRISP3 CRLS1 CRYAB CSAG3 CSF2RA CSGALNACT1 CSPG5 CSRP2 CSTF3 CT83 CTBS CTDSPL CTH CTPS1 CTSC CTSO CUL4B CX3CL1 CXADR CXCL17 CXCL2 CXCL8 CYP1B1 CYP26B1 CYP2J2 CYP39A1 CYP4B1 CYP4V2 CYP4X1 CYP4Z1 CYRIA CYS1 CYYR1 DAPK1 DAPL1 DCBLD1 DDC DDX17 DDX60 DDX60L DEFB1 DENND2B DENND5B DEPDC1 DEPDC7 DEPP1 DHRS1 DIAPH2 DIPK1A DIRAS3 DLL3 DMD DMKN DNAH11 DNAH5 DNAJB4 DNAJC10 DNAJC6 DOCK3 DOCK5 DOCK9 DPYSL2 DR1 DRAM2 DRC8 DSC2 DSC3 DTX3L DTX4 DUSP10 DUSP6 DZIP1 E2F2 EBP ECHDC1 EDN2 EED EFCAB7 EFNA5 EGFR EGLN3 EGR1 EHF EIF2AK1 EIF3M ELAVL2 ELL2 ELP6 EML4 EML6 EMP1 EMSY ENC1 ENOSF1 EPAS1 EPB41L4A EPHB2 EPHX1 ERAP1 ERC1 ERICH5 ERRFI1 ETS1 ETV5 ETV6 EVA1A EVA1C EXO5 EXOC5 EYA2 F2R F2RL1 F3 FAM111B FAM114A1 FAM135A FAM171B FAM221A FAM229B FAM43A FAM50B FAM78A FAM81A FAM89A FAP FAT1 FBLN1 FBLN5 FBXO3 FBXO43 FBXO9 FBXW10 FDPS FERMT2 FGFBP1 FGFR1 FGG FIBCD1 FIBIN FIGN FJX1 FLRT3 FMNL2 FMO3 FOXC1 FOXI1 FOXO1 FOXO6 FOXRED2 FRK FRMD6 FRY FSCN1 FSTL5 FXYD3 FYN FZD6 GABARAPL1 GABBR2 GABRA3 GABRP GADD45A GALNT10 GALNT12 GALNT14 GALNT7 GAS1 GAS7 GBP1 GBP2 GBP3 GCFC2 GCLC GCLM GCNT2 GFOD1 GFPT2 GJB2 GJB3 GJC1 GLIPR2 GLMN GLRB GLRX GLT8D2 GLYATL2 GMDS GMNN GNAL GNE GNG12 GNL2 GPC4 GPCPD1 GPD2 GPLD1 GPR161 GPR180 GPR19 GPRIN2 GPT2 GPX1 GPX8 GRAMD1B GRAMD2A GRAMD2B GRB14 GRHL3 GRK5 GRTP1 GSDMC GTF3C6 GUCY1A1 GUCY1B1 GXYLT2 GYG2 HDAC8 HDAC9 HECW2 HERC5 HFE HGD HINT1 HIPK3 HLA-A HLA-B HLA-C HLA-F HLA-G HLCS HMOX1 HNMT HOMER3 HOXA1 HOXA13 HOXA3 HOXA4 HOXA5 HOXB3 HPF1 HRK HS3ST1 HSD17B2 HSD17B6 HSPA2 HTATSF1 HTRA1 HUNK ID4 IER5 IFI44 IFNGR1 IFNLR1 IGF2BP1 IGF2BP2 IGF2BP3 IGFBP3 IGFBPL1 IL12A IL15 IL15RA IL17RD IL18 IL20RA IL22RA2 IL27RA ILRUN IMMP1L IMPA2 INAVA INPP5B IQGAP2 IRAK1 IRF1 IRS4 ITGA6 ITGB3BP ITGB6 ITGB8 ITGBL1 ITPRID2 JAG1 JPH2 KCNMB3 KCNN4 KCTD12 KIAA1549L KIAA1586 KIF21B KIF2C KIRREL1 KLF3 KLF5 KLHDC8B KLHL15 KLHL2 KLHL23 KLHL5 KLHL7 KLK10 KLK5 KLK6 KLK7 KLK8 KLRF1 KPNA5 KPNA6 KRT14 KRT16 KRT17 KRT23 KRT4 KRT5 KRT6B KYNU L3HYPDH LACC1 LAMA4 LAMP3 LANCL2 LARP6 LBH LCA5 LCN2 LEMD1 LGALS12 LGR4 LHX2 LIF LIMCH1 LIN7C LMO2 LMO4 LMO7 LNP1 LONRF3 LOX LOXL2 LPAR3 LPCAT2 LPIN1 LRP12 LRP8 LRRC8C LRRC8D LUZP1 LY6D LY6K LY75 LYN LYNX1 LYPD6B LZTS3 MACF1 MAGEA12 MAGEA6 MAGEB2 MAGI3 MALL MALT1 MAML2 MAMLD1 MAN1A1 MAN1C1 MAP2 MAP3K20 MAP3K5 MAP7D3 MARCKS MARK1 MAST2 MBD5 MBNL3 MBP MCOLN3 MDFIC ME1 ME2 ME3 MECP2 MEF2A MESP1 METTL21A METTL4 MFAP3L MFSD2A MGAT4A MGP MICALL1 MICALL2 MID1 MID2 MIER1 MLKL MLLT3 MME MMP7 MN1 MND1 MOCOS MOK MORC4 MPC1 MPHOSPH6 MPPE1 MPZL1 MRPL43 MSMB MSMO1 MSN MT1E MT1F MT1HL1 MT1X MT2A MTAP MTCL1 MTCP1 MTF1 MTHFD1L MTHFD2L MTM1 MTMR1 MTUS1 MUC15 MVD MX1 MYCBP MYCBP2 MYCN MYEOV MYPN NAB1 NABP1 NAP1L5 NAPG NAV1 NAV2 NAV3 NBEA NCAPD2 NCOA7 NDC80 NEBL NEURL3 NF2 NFE2L3 NFIX NFKBIZ NFYC NHS NHSL1 NIBAN1 NIN NISCH NKD1 NKX3-1 NLRC5 NLRX1 NMI NOTCH3 NQO2 NR3C2 NR4A2 NREP NRTN NSDHL NT5C2 NT5E NTN4 NUDCD2 NUMA1 NUP42 NUP50 NUP62CL NYNRIN OAF OAS1 ODF2L OGFRL1 OLFM4 OLR1 ORMDL1 OSBPL3 OSMR OTUD4 OVGP1 PABPC4 PACRGL PALLD PALMD PAPPA PAPSS2 PAQR5 PARP10 PARP14 PARP2 PARP9 PAX6 PAX7 PCDH7 PCGF5 PCSK6 PCSK9 PDE4B PDE8A PDE8B PDE9A PDGFC PDK1 PDP1 PDZK1IP1 PEAK1 PEG10 PELI1 PELI2 PGAP1 PGBD1 PGBD5 PGM1 PGM2L1 PHC2 PHEX PHF11 PHGDH PHLDB2 PHTF1 PI3 PIGF PIK3R3 PIR PITHD1 PITX1 PKDCC PKP2 PLA2G3 PLAAT1 PLAAT2 PLAAT4 PLAGL1 PLAUR PLCG2 PLCXD2 PLD1 PLEKHA8 PLEKHF1 PLEKHH2 PLEKHS1 PLIN2 PLPP3 PLRG1 PLS3 PLSCR1 PLSCR4 PLXNA2 PM20D2 PNPLA3 POLR3G POPDC3 POU2AF1 POU4F1 PPARA PPARG PPIE PPM1E PPP1R14C PPP1R1A PPP1R3C PPP3CC PPP4R1 PRICKLE1 PRKAA1 PRKAA2 PRKACB PRKD3 PRNP PROM1 PRPF38A PRR16 PRR19 PRR5L PRRG1 PRRG4 PRSS16 PSAT1 PSD3 PSMB8 PSMB9 PSPH PTBP3 PTCHD1 PTGFRN PTPN2 PTPN20 PXDC1 QKI QRSL1 QSER1 RAB12 RAB23 RAB27A RAB31 RAC2 RAD51AP1 RALGAPA2 RARRES1 RASAL2 RASSF1 RASSF9 RAVER2 RBM26 RBMS1 RBP1 RCAN3 RCN1 RDX RERG RFESD RGCC RGL1 RGS2 RGS20 RHBDL2 RIMS3 RIN3 RIOK1 RIPK4 RLF RMDN2 RND3 RNF144B RNF217 RNF24 RNLS RNMT ROR1 RPL10 RPL5 RPP40 RPS6KA3 RRM2 RSRP1 RTCA RTN1 RUNDC3B RUNX2 RUNX3 RWDD3 S100A2 S100A7 S100A8 S100A9 S100PBP SACK1F SANBR SAP30 SAP30L SAR1A SAT1 SC5D SCAND3 SCD SCEL SCGB1D2 SCGB2A1 SCGB2A2 SCLT1 SCMH1 SCPEP1 SDCBP2 SDHAF3 SEC14L1 SEC14L5 SEC16B SEC61G SEH1L SEL1L3 SEMA3E SERPINB1 SERPINB5 SESN3 SESTD1 SETD7 SF1 SF3A3 SFN SFPQ SFRP1 SFXN3 SGCE SGK1 SGSM1 SGTB SH3BGRL2 SH3KBP1 SH3PXD2B SH3RF2 SH3RF3 SHFL SHISA8 SHLD1 SHOX2 SIM1 SIPA1L2 SIX1 SKP2 SLC12A2 SLC15A2 SLC16A1 SLC16A10 SLC18B1 SLC1A3 SLC1A6 SLC23A1 SLC25A23 SLC25A27 SLC25A37 SLC28A3 SLC35F2 SLC39A8 SLC41A2 SLC43A1 SLC43A3 SLC44A3 SLC44A5 SLC45A4 SLC4A11 SLC4A8 SLC5A1 SLC6A2 SLC7A11 SLC9A6 SLC9B2 SLCO3A1 SLFN11 SLFN13 SLPI SMC6 SMCHD1 SMG9 SMIM13 SMIM3 SMIM31 SNRNP48 SNTB1 SNU13 SNX25 SOBP SOCS5 SOD2 SOHLH2 SORBS1 SOS1 SOSTDC1 SOWAHC SOX11 SOX2 SOX9 SP6 SPDL1 SPIN4 SPIRE1 SPNS2 SPRED1 SPRY1 SPRY2 SRD5A1 SRR SRSF11 SSBP3 SSPN SSR1 SSX2IP ST3GAL3 ST6GALNAC5 ST7L ST8SIA1 STAC STAMBPL1 STARD4 STAU2 STC1 STEAP3 STEAP4 STIL STING1 STK17B STMN1 STOX1 STX10 STX19 SULT1E1 SUN1 SUN3 SUPT3H SYCE1L SYCP2L SYK SYNM SYT12 SYTL4 TANC1 TANK TARBP1 TBC1D1 TBC1D20 TC2N TCF7L1 TDO2 TENM1 TENT5C TET1 TEX30 TEX9 TFAP2E TFCP2 TFCP2L1 TFDP1 TGFA TGFB2 TGFBR2 TGFBR3 TGIF1 THOC1 THSD7A TIA1 TIAM1 TLCD4 TLE3 TLE4 TLN2 TLR3 TM4SF1 TMED5 TMEM125 TMEM156 TMEM38A TMEM39B TMEM45A TMEM52B TMLHE TMOD1 TMPRSS11E TMPRSS2 TNC TNFAIP8 TNFRSF11A TNFRSF21 TNFSF10 TNFSF13 TNFSF15 TNS3 TOX TOX2 TPST2 TRIB2 TRIB3 TRIM16 TRIM2 TRIM29 TRIM38 TRIM5 TRIM6 TRIT1 TSC22D3 TSPAN1 TSPAN6 TSPAN9 TTC22 TTC32 TTLL7 TUBE1 TUT4 TWSG1 TYMS UACA UBA2 UBASH3B UBE2J1 UBE2L6 UGT1A6 UGT8 UNC5B UPF3B UPP1 USP1 USP24 USP33 USP45 UTP11 VAMP1 VAPA VGLL1 VLDLR VOPP1 VSNL1 VTCN1 WASF1 WDR4 WDR41 WDR44 WLS WNK3 WNT5A WNT6 WT1 WWOX WWTR1 XPNPEP3 YES1 YIPF1 YTHDC2 ZBTB44 ZFP42 ZFP69 ZFP69B ZFP82 ZIC1 ZIC2 ZIK1 ZMYM4 ZMYM6 ZNF223 ZNF227 ZNF229 ZNF256 ZNF280C ZNF283 ZNF285 ZNF326 ZNF347 ZNF354C ZNF382 ZNF391 ZNF404 ZNF415 ZNF419 ZNF436 ZNF45 ZNF469 ZNF470 ZNF488 ZNF502 ZNF518B ZNF532 ZNF540 ZNF569 ZNF570 ZNF585A ZNF585B ZNF599 ZNF608 ZNF649 ZNF667 ZNF677 ZNF684 ZNF713 ZNF835 ZNF836 ZNF846 ZNF880 ZNHIT6 ZSCAN31 ZSWIM5
Column: 41419_2018_1287_MOESM5_ESM.xlsx-Sheet1-Unnamed_4
Caption: We further assessed the association between hsa_circ_00178**3**  supplementary table 3

Paper: PMC6343010 (part 1 of 2)
